Paper: PMC5984203
Source: Rummagene, which extracts columns of genes from supplementary tables. Genes are given as human symbols even where the study used another organism, and not in the table's order.

Column: v1.xml-Table_1-Epigenetic_regulators
Genes (27): KAT5 TET1 HDAC3 HDAC1 SIRT7 SIRT6 SIRT2 MTA1 PRMT5 SMARCE1 PRMT1 PRMT9 SETD7 HDAC7 HDAC2 SMARCA2 HDAC5 KDM1A HDAC4 KDM3A SIRT1 KDM4A KDM4C KAT2B SIRT3 HDAC6 SMARCA4
